Paper: PMC8480984 (part 3 of 7)
Gene lists read by software from the paper's tables and supplementary files (Rummagene). Names were converted to human gene symbols, whatever the organism studied; row order is not kept.

Column: elife-68457-fig4-data1.xlsx-Unique_genes_Imoonglia-61_common_elements_in_Immune_glia_and_SGC
Caption: co-expression of both macrophage and SGC markers in the Imoonglia cluster (Figure 4C and **Figure 4—source data 1**)  Source files for scRNAseq analysis, flow cytometry additional experiments
Genes (55): ALDOC, APOE, BRSK2, CACNG4, CDC42BPG, CDK19, CELA1, CIB2, COL27A1, CRYBB1, CTTNBP2NL, DPF3, DST, EEIG1, ENPP1, FGF11, FOXD3, GRAMD1B, HES7, HSD17B11, ITGB8, ITSN1, KCNJ10, LRP2, LRRC4, LRRC4B, MTMR10, MYO16, NCKAP5, NPAS3, PAG1, PARD6B, PCDH10, PCDH8, PLP1, PLS1, PMEPA1, POU3F1, POU3F2, PROM2, PTPRT, QKI, RAB31, SCD, SCD5, SCG3, SLC46A1, SLC4A4, SYT11, TAB2, TAFA5, TANC2, TMEM278, TNS3, ZBTB5

Column: elife-68457-fig4-data1.xlsx-Unique_genes_Imoonglia-863_common_elements_in_Immune_glia_and_Macrophage
Caption: co-expression of both macrophage and SGC markers in the Imoonglia cluster (Figure 4C and **Figure 4—source data 1**)  Source files for scRNAseq analysis, flow cytometry additional experiments
Genes (688): ABCA1, ABCA9, ABCC3, ABHD12, ABHD15, ACP2, ACP5, ACSL4, ADA, ADAM19, ADAM33, ADAP2, ADAR, ADCY7, ADGRE1, ADRB1, ADRB2, AFTPH, AGO4, AGPS, AIF1, AKNA, ALG8, ALOX5, ALOX5AP, ALPK1, ANAPC15, ANG, AOAH, AP1B1, AP1G2, AP2A2, APBB1IP, APOBEC1, APOC2, ARHGAP11A, ARHGAP17, ARHGAP18, ARHGAP19, ARHGAP22, ARHGAP25, ARHGAP30, ARHGAP4, ARHGAP45, ARHGAP9, ARHGDIB, ARHGEF6, ARID3A, ARID3B, ARL11, ARL4C, ARMC7, ARRB2, ARRDC1, ASAH1, ASGR2, ATP13A2, ATP2B1, ATP6V0A1, ATP6V0B, ATP6V0D2, B3GALT4, B3GNT7, B3GNT8, B4GALNT1, B4GALT5, B4GALT6, BANK1, BASP1, BATF, BATF2, BATF3, BID, BIN1, BIN2, BLNK, BLVRA, BLVRB, BMP2, BMP2K, BST2, BTK, BTNL2, C1QA, C1QB, C1QC, C3AR1, C5AR1, C5AR2, CACNA1D, CACNA1F, CAMK1D, CARD6, CARD9, CASP1, CASP8, CASS4, CBL, CCDC69, CCDC88B, CCDC93, CCL24, CCL3, CCL8, CCR1, CCR5, CD14, CD163, CD200R1, CD22, CD300A, CD300LB, CD300LD, CD33, CD36, CD37, CD38, CD4, CD40, CD48, CD52, CD53, CD68, CD72, CD74, CD79B, CD84, CD86, CD8A, CD93, CDS1, CEBPA, CFP, CGAS, CHST7, CLCN5, CLEC10A, CLEC12A, CLEC4D, CLEC5A, CLEC6A, CLN6, CLTA, CLTC, CMKLR1, CMTM7, CNDP2, CNR2, COA4, CORO1A, COTL1, COX6A2, CREB3L3, CREG1, CRLF2, CRYBA4, CSF1R, CSF2RA, CSF2RB, CSF3R, CTC1, CTSA, CTSB, CTSC, CTSD, CTSH, CTSS, CTSZ, CX3CR1, CXCL16, CXCR3, CYBA, CYBB, CYP27A1, CYSLTR1, CYTH4, DAB2, DAGLB, DCK, DCLRE1C, DCXR, DDI2, DDX43, DDX60, DENND1C, DENND2D, DISC1, DMAC1, DNAJC13, DNASE1L3, DNASE2, DNMT1, DOCK10, DOCK11, DOCK2, DOCK8, DOK1, DOK2, DOK3, DPEP2, DPPA3, DSE, DTL, EBI3, EEF2K, EHD4, EIF2AK2, ELF4, ENGASE, ENTPD1, EPOR, EPS15, EPSTI1, ESPL1, ETV3, ETV6, EVI2A, F13A1, FAM111A, FAM78A, FBXW4, FCER1G, FCGR1A, FCGR2B, FCGRT, FCHSD2, FCRL1, FCRLB, FERMT3, FES, FGD2, FGD3, FKBP15, FLCN, FLI1, FMNL1, FNBP1, FNDC7, FOLR2, FOXRED2, FPR1, FRMD4B, FSD2, FYB1, GAB3, GALC, GALNT12, GALNT4, GAPT, GAS6, GCNT1, GDF3, GDF9, GDPD3, GINS1, GLIPR1, GMFG, GMIP, GNA15, GNGT2, GNPDA1, GNS, GPR132, GPR160, GPR183, GPR34, GPR65, GPR82, GPR84, GRK2, GRK3, GRN, GSG1, GUCA1A, GUSB, H1-4, H2BC11, HACD4, HAVCR2, HCK, HCLS1, HCST, HEATR5A, HECA, HEXA, HEXB, HFE, HIVEP3, HK3, HMOX1, HMOX2, HPGD, HPGDS, HPN, HPS3, HVCN1, IDUA, IFNGR1, IGF1, IGSF6, IKZF1, IL10, IL10RA, IL10RB, IL16, IL21R, IL4R, IL6R, INPP5D, IRAG2, IRF5, IRF8, ITGA4, ITGAL, ITGAM, ITGB2, ITGB5, ITPRIPL1, KCNG2, KCNK13, KCNK6, KCTD12, KDM2B, KDM7A, KIF21B, KLHL6, KMO, LACC1, LAIR1, LAPTM5, LAT2, LBX2, LCP1, LCP2, LGMN, LILRA5, LILRB4, LIMD2, LIPA, LPCAT2, LPIN2, LPXN, LRCH4, LRRC25, LST1, LTC4S, LY6D, LY6E, LY86, LY9, LY96, LYL1, LYN, LYVE1, MADD, MAF, MAFB, MAN1C1, MAN2A1, MAN2B1, MANBA, MAP3K5, MAP3K8, MAPKAPK2, MAPKAPK3, MARCKSL1, MAST3, MATK, MCTP1, MCUB, MFSD1, MGAT4A, MID1, MILR1, MITF, MKNK1, MLXIP, MNDA, MOB3C, MOGS, MORC3, MPEG1, MPP1, MRC1, MROH1, MS4A14, MS4A4A, MS4A7, MSR1, MTR, MTSS1, MX1, MYL2, MYO1F, MYO1G, MYO5A, MYO7A, N4BP1, N4BP2L1, NANOS1, NCAPH, NCF1, NCF2, NCF4, NCKAP1L, NECTIN4, NEURL3, NFAM1, NFATC2, NFXL1, NHLRC3, NINJ1, NLRC4, NLRP3, NME4, NMRAL1, NPC2, NPL, NRG2, NRROS, NTPCR, OAS2, OGFRL1, OLR1, OPHN1, OSBPL11, OTOF, OTULINL, P2RX4, P2RY13, P2RY6, PACC1, PAK1, PALB2, PAOX, PARVG, PCTP, PDCD2L, PDE3B, PF4, PFKFB4, PGAP6, PICALM, PID1, PIDD1, PIGZ, PIK3AP1, PIK3CD, PIK3CG, PIK3R5, PIK3R6, PIP4K2A, PLA2G15, PLA2G2D, PLA2G7, PLAGL2, PLCL2, PLD4, PLEKHO1, PLXNB2, PNPLA1, PNPLA7, PON3, POU2F2, PPBP, PPFIA4, PPP1R21, PPP6R1, PREX1, PRIMPOL, PRKCB, PRUNE2, PSTPIP1, PSTPIP2, PTAFR, PTGS1, PTK2B, PTPN18, PTPN6, PTPN7, PTPRC, PTPRJ, PTPRO, PYCARD, PYHIN1, PYROXD2, RAB11FIP5, RAB3IL1, RAB8B, RAC2, RAC3, RAP2C, RAPSN, RASA4, RASAL3, RASGEF1B, RASGRP1, RASGRP4, RASSF2, RASSF4, RASSF5, RB1, RBBP8, RBM47, RBPJ, RELT, RENBP, RFTN1, RGS10, RGS14, RGS18, RGS19, RHOBTB1, RHOG, RHOH, RIN2, RINL, RNASE4, RNASEL, RNF130, RNF150, RNF169, RNF19B, RNF213, RNPEP, RPS6KA1, RREB1, RTP4, RUNX1, RUNX3, SAP30, SASH3, SASS6, SCAMP2, SCIMP, SELENOP, SELPLG, SEMA4A, SEMA4D, SERINC3, SERPINB8, SFT2D1, SFT2D2, SGPL1, SH2B3, SH3BGRL3, SH3BP1, SH3BP2, SH3TC1, SIGLEC1, SIRPA, SKAP2, SKP2, SLA, SLAMF6, SLAMF9, SLC11A1, SLC12A6, SLC13A2, SLC13A3, SLC14A1, SLC15A2, SLC15A3, SLC16A10, SLC16A6, SLC16A7, SLC17A9, SLC25A45, SLC26A11, SLC28A2, SLC29A3, SLC37A2, SLC38A12, SLC38A7, SLC40A1, SLC43A2, SLC45A4, SLC46A3, SLC66A1, SLC7A13, SLC7A7, SLC7A8, SLC9A9, SLCO2B1, SLX4IP, SMAGP, SMAP2, SMIM24, SMPDL3B, SNX2, SNX20, SNX30, SNX5, SNX8, SP110, SP140, SPI1, SPIC, SRGAP2, SSH2, ST6GALNAC4, ST8SIA4, STAB1, STAP1, STARD8, STING1, STK17B, STXBP2, SULT1A1, SUSD1, SUSD3, SYCE2, SYK, SYNJ1, TAGAP, TAL1, TBC1D14, TBC1D22A, TBC1D4, TBC1D9, TBXAS1, TENT5A, TEP1, TFEC, TGFB1, TGFBR1, TGM1, THEMIS2, TICAM2, TIFA, TIFAB, TIMD4, TIPE2, TLR1, TLR2, TLR4, TLR6, TLR7, TM4SF5, TM6SF1, TMCC1, TMCC3, TMEM106A, TMEM141, TMEM150B, TMEM170B, TMEM171, TMEM221, TMEM229B, TMEM37, TMEM86A, TMSB4X, TNFAIP8, TNFRSF11A, TNFRSF13B, TNFRSF17, TNFRSF1B, TNFSF14, TNNI2, TNS4, TOR4A, TRAF3IP3, TREM2, TRIM14, TRIM41, TRIM5, TRIM65, TRPM2, TRPV4, TSLP, TSPAN32, TTYH3, TUFT1, TYK2, TYROBP, UCP2, UGCG, UNC93B1, VAV1, VAV3, VCAM1, WAS, WDFY4, WDR81, WWP1, ZC3H12D, ZMYND15, ZSWIM6

Column: elife-68457-fig4-data1.xlsx-Unique_genes_Imoonglia-168_elements_included_exclusively_in_Immune_glia
Caption: co-expression of both macrophage and SGC markers in the Imoonglia cluster (Figure 4C and **Figure 4—source data 1**)  Source files for scRNAseq analysis, flow cytometry additional experiments
Genes (100): ADAM9, ADAT3, AMDHD2, ANKS6, ANO8, AREL1, ARID1A, ATXN1L, ATXN7, BACH1, C1GALT1, C1QL1, CBLN3, CD99, CHP2, CLGN, CMTM4, CNOT6, CPA6, CTU1, DUSP7, E2F3, FBXO10, FBXO45, FGD6, FHIT, FNIP1, FSCN2, GABRR2, GNA12, GPR143, GPT, GRHL1, HINFP, HOXD11, HS6ST1, HYAL3, KANSL1, KCTD21, KDF1, KDM4A, LIPC, LIPH, LMLN, LNPEP, LRATD2, MAML1, MARCKS, MERTK, MSH5, MTHFR, MTMR12, NSUN3, NUAK1, NUP155, OAZ3, OCRL, PHYHD1, PIGB, PIGN, PKD2L2, PLEKHG5, POLN, POLR3G, POU5F2, PPP1R14D, PPP1R3B, PSD3, RAPH1, RNF145, RNF38, RNFT2, SACK1G, SAPCD1, SBF2, SENP8, SERAC1, SETDB1, SETDB2, SIRT1, SLC18A2, SLC39A12, SLC67A2, SMCR8, STARD9, TBC1D24, TBK1, TGFBRAP1, THADA, TMEM170A, TYMP, UBIAD1, ULK2, UTP14C, WDFY3, WDR26, ZBTB39, ZMYM3, ZNFX1, ZSCAN18

Column: elife-68457-fig5-data1.xlsx-SGC_subclusters-Cluster_1
Caption: Kcnj10 and Glul expressed only in ~50% of SGC (Figure 5B and C and **Figure 5—source data 1**)  Source files for scRNAseq analysis; SGC marker genes expression, DEG in SGC subclusters (FDR ≤ 0.05, fold-change ≥2), Astrocytes and Schwann cells
Genes (299): ABCC9, ACTG2, AFG2B, ALDH5A1, ALG8, AMH, AMIGO3, AMZ1, ANKRD13B, ANKRD52, ANKUB1, ANO8, ANXA11, ARHGAP18, ARHGAP19, ARHGEF28, ARHGEF40, ASB5, ATP2A3, B3GALNT2, B3GNT6, BAIAP2L2, BCAS1, BCR, BFSP1, BTBD10, BTBD16, BTC, BTG1, BZW2, C3AR1, CACNA2D3, CACNG7, CAMK1D, CAPN9, CARMIL2, CBX2, CCDC14, CD3G, CD79A, CDH4, CDKN1C, CEACAM1, CFAP251, CHRM1, CHST15, CITED4, CLCA4, CLDN19, CLEC12A, CLIP4, CNIH2, COL7A1, CORO6, CPA3, CPM, CSRP2, CUEDC2, CUX1, CWF19L1, CXCL14, CYB5R5, CYTH3, DARS2, DCT, DDC, DDO, DENND1C, DENND2C, DISC1, DLK2, DNASE1L2, DOP1A, DPP4, EDNRB, EFEMP1, EFNA5, ELAVL2, ELK4, ENTREP1, ESM1, EXOSC2, EZR, FA2H, FAM174B, FAM222A, FAM228A, FAM53B, FANCC, FBXO32, FHL3, FLVCR2, FOCAD, FOXO6, FREM1, FXYD5, GABRD, GADD45B, GAL3ST3, GALNT15, GALNT7, GBP4, GFOD1, GGT5, GJC3, GMCL1, GPAT2, GPR157, GSDME, GSE1, GYPC, H2AC15, H2AC6, H4C11, H4C4, HASPIN, HELLS, HERC3, HOMER2, HOXA6, HPS1, ICAM5, IGSF9B, IL1R1, ISL2, ITIH5, JMJD7, KBTBD7, KCNA4, KCNH1, KIF13B, KIF19, KIF26B, KLHL3, KLRK1, LAMP5, LGALS2, LIN7A, LINS1, LRCH2, LRRC25, MAB21L1, MAP3K1, MAP4K1, MAPK8IP2, MAPT, MBD4, MED12, MOGAT1, MPPE1, MPZ, MRAP, MS4A7, MZB1, NANOS3, NEURL2, NFKB2, NIN, NIPAL1, NKAIN2, NKD1, NME8, NOS1, NPB, NPPC, NPY1R, NREP, NSUN5, NTN5, NUPR2, NUSAP1, NXNL2, OAS2, OGDHL, OTUB2, PANK4, PCDH8, PCSK4, PCSK6, PDE10A, PDE1C, PDE7A, PDE7B, PDGFC, PELI2, PGAP1, PGAP3, PIWIL1, PKD1L3, PKP2, PLEKHA1, PLLP, PLXNC1, PNMA1, PNMA2, POGZ, POLE, POLR1B, POU2F2, POU3F1, PPP1R13L, PPP1R1A, PRICKLE1, PRKAG2, PRKAG3, PRKCD, PRR22, PRSS53, PRTN3, PRX, PTGER1, PTMA, PTPRN, PTPRU, PYGO1, RAD51AP1, RANBP10, RAPGEF5, RARRES1, RBBP5, RBM19, RGL2, RGS17, RHBDL3, RHOH, RIT2, RNF128, RNF150, RNF207, RPRML, RPS6KA5, RPUSD2, RRAGD, RTEL1, SACK1F, SCN4B, SETD4, SETMAR, SEZ6, SH3BGRL2, SH3GL3, SHQ1, SIGLEC5, SIK1, SKIL, SLAMF7, SLC23A1, SLC25A37, SLC26A7, SLC35E2B, SLC38A11, SLC41A2, SLC44A3, SLC5A2, SLC6A15, SMAD9, SMIM13, SMIM5, SMTN, SNX16, SNX30, SOX30, SOX4, SOX8, SPAG4, SPTBN4, SRPK3, SRRM3, STAC2, STK10, STON1, SUGCT, SYT4, SYTL3, TAFA2, TAL1, TAS1R3, THNSL1, TMEM116, TMEM185B, TMIGD1, TNNI1, TNS4, TPSAB1, TRIM17, TRMT10A, TSACC, TUSC1, TWNK, UBE3D, UCN2, UPK1A, URB1, WDR4, WDR90, XKR8, YBX1, YPEL2, ZSCAN25

Column: elife-68457-fig5-data1.xlsx-SGC_subclusters-Cluster_2
Genes (209): ABCC4, ADRA1B, ALG13, ALOX5AP, ANGPTL1, ANGPTL3, ANKS6, AOC2, APLP1, APOA2, ARG2, ARHGDIG, ARHGEF37, ASNS, ATP10A, ATP6V1G2, AURKB, B3GAT2, BARD1, BCAT1, BIRC5, BOK, BYSL, C5AR1, CACNA2D2, CCDC171, CCDC62, CCDC69, CCDC74A, CCNA2, CCNB1, CCNB2, CCR1, CD177, CD36, CD69, CD84, CDK1, CDK18, CDKL3, CDKN2A, CELF4, CENPA, CENPF, CEP41, CH25H, CLEC14A, CLEC4D, CLEC4E, CNNM4, CNTROB, CTHRC1, CX3CL1, CXCL2, CXCR6, CYBB, CYP2U1, CYTH4, DCLK3, DDR2, DDX11, DDX25, DMC1, DNAAF19, DOK2, DPF1, DPH5, DRC8, EFCAB9, EPHB4, EVI2A, FAM124A, FERMT3, FHDC1, FLT1, FMN2, FOXS1, GATA3, GJB1, GJB2, GLRB, GPER1, GRIA2, GRIA4, GRTP1, HDC, HEBP2, HHATL, HMGCLL1, HMMR, HOXA4, HP, IFITM10, IKZF1, IL1B, IL1R2, IL1RN, IL7R, INHA, INPP5D, IRAG1, ISG20, KCND3, KDR, KIF22, KIF23, KLHL40, LCN2, LMO7, LMX1B, LRG1, LRP2, LST1, LTB, MAP6D1, MATK, MDFI, MDGA1, MGAT4A, MMP8, MORN3, MPPED2, MPZL3, MTHFD1L, MXD3, MYCL, MYO1G, NAPSA, NCF1, NCF2, NCF4, NECAB1, NFE2L3, NFKBID, NKX1-2, NPY, NUDT12, NUF2, OSBP2, PARVB, PBK, PCDH18, PGLYRP1, PHTF2, PIM2, PIMREG, PINX1, PLXNA2, POLI, PPP4R4, PRTG, PTGS2, PTPN22, PYCR1, RAB26, RBKS, RGS2, RGS9, S100A8, S100A9, SAA1, SAPCD2, SCG2, SEMA3G, SGTB, SLC39A11, SLC39A14, SLC52A3, SLPI, SMAGP, SMARCA1, SORL1, SP140, SPATA18, SPC25, SPEF2, SPINK2, SPINT1, SPP1, SPRY4, STK17B, STN1, STX3, SYBU, TAF1A, TCAIM, TESC, TMEM178B, TMEM198, TMEM45A, TNFRSF13B, TNFRSF4, TOP2A, TREM1, TRIM9, TWIST2, UBE2C, USP51, VSTM2A, WAS, WASF3, XPO5, XXYLT1, ZBTB26, ZFPM2, ZMYND12, ZNF250, ZNF445, ZSWIM3

Column: elife-68457-fig5-data1.xlsx-SGC_subclusters-Cluster_3
Genes (453): AACS, ABAT, ABCG1, ACAT2, ACKR3, ACLY, ACOX1, ACSBG1, ACSL6, ACSS2, ADAMTS15, ADAMTS5, ADCY2, ADORA1, ADRA2C, AGT, AIF1L, AK5, ALDH1L1, ALDOC, ALPL, ANGPTL1, ANK2, ANKS1B, APH1B, APOC1, APOD, APOE, AQP11, AQP2, AQP4, ARHGAP23, ARHGAP28, ARMCX6, ARRB1, ARVCF, ASTN2, AVPI1, BAMBI, BCAN, BMP7, BSG, C2CD4B, CACNG4, CAMK2N1, CASKIN1, CASKIN2, CATSPERZ, CCDC106, CD34, CD55, CDA, CDC42EP2, CDH1, CDH11, CDH15, CDO1, CELSR2, CEND1, CFAP70, CGRRF1, CHCHD10, CHD3, CHST11, CHSY1, CIB1, CIDEB, CLYBL, CNMD, CNOT12, CNTFR, COBL, COL12A1, COL14A1, COL23A1, COL25A1, COL8A1, COX4I2, COX7A1, CPEB4, CPQ, CPXM1, CRABP1, CRABP2, CRIP1, CRISPLD1, CRLF1, CRYBB1, CRYM, CSDC2, CSPG5, CTDSPL, CTF1, CTNND2, CTSH, CTSK, CXCR4, CYBRD1, CYP51A1, DBNDD2, DBP, DCLK1, DCN, DDAH1, DDIT4L, DENND2B, DHCR7, DIPK1A, DPF3, DYSF, ECHDC2, EEPD1, EFCAB12, EHD1, EHD3, EHF, ELOVL2, ENHO, ENO1, ENPP2, ENTPD1, EPAS1, EPHX1, EPS8, ETV4, ETV5, EVA1A, EXT1, F11R, FAAH, FABP7, FADS2, FAIM2, FAM107A, FAM149A, FAM156A, FAM171B, FARP1, FBLN2, FBLN5, FBXO2, FBXO44, FDFT1, FDPS, FGF12, FGFBP3, FGFR1, FGFRL1, FHDC1, FHL1, FMO1, FNTB, FOLH1, FRAS1, FREM2, FRZB, FSTL3, FUCA2, FUOM, GALE, GALNT18, GAS6, GDPD2, GGACT, GJA1, GLRX, GLUL, GNG3, GPAM, GPC6, GPR37, GPRC5C, GPX1, GRAMD1B, GRID1, GRIFIN, GSG1L, GSTA1, GUCY1A1, H4C9, HCN2, HES5, HEY2, HEYL, HIP1, HMGCR, HMGCS1, HMGN3, HPDL, HPGD, HSD17B7, HTRA1, ID1, ID4, IDI1, IFFO2, IGFBP3, IGFBP4, IGFBP5, IGFBP6, IL18, IL18BP, IL25, ITGA7, ITSN1, IYD, JAG1, JAM2, KALRN, KANK1, KAZALD1, KBTBD11, KCNE5, KCNJ10, KCNJ16, KCNK1, KCNK2, KCNK3, KCNN4, KCTD1, KIF1C, KIT, KLHL13, LACC1, LCAT, LFNG, LHPP, LIFR, LINGO1, LIX1L, LMO1, LPAR3, LRAT, LRP4, LRRC42, LSAMP, LSS, LTBP2, LUM, LYRM4, MACF1, MAMDC2, MAP2, MAPK4, MDGA2, ME1, MEGF11, MEIG1, MEST, MFSD2A, MIA, MICAL2, MIF, MKNK1, MLC1, MMAB, MMD2, MPP2, MT3, MTCL1, MTFP1, MVD, MVK, MYO10, MYO16, MYOM3, NBL1, NCAN, NECTIN1, NEFL, NES, NFE2L3, NHS, NKAIN4, NME5, NMNAT2, NOL3, NPL, NQO1, NR1I4, NRARP, NRCAM, NRXN1, NRXN2, NSDHL, NT5DC2, NTRK2, NUAK1, NXN, OSGIN2, P4HA3, PANK1, PANK3, PAPLN, PARD6B, PCDH10, PCDHA10, PCP4, PDE3B, PDGFRB, PDGFRL, PDPN, PEAK1, PEBP1, PEX11A, PGF, PHLDA2, PHLDB2, PHLPP1, PIR, PITPNC1, PLA2G7, PLCD4, PLEKHG2, PMEPA1, PMVK, PNPLA3, PPARGC1A, PPP1R14B, PPP2R2C, PTGDS, PTGES, PTGFRN, PTP4A3, PTPN14, PTPRG, PTPRT, PTPRZ1, PVALB, PYGB, RAB15, RAPSN, RARB, RBP1, RDH10, RDH5, RGMA, RHOD, RIDA, RIPK4, RLBP1, RMDN2, RND2, ROM1, ROPN1L, RORC, RPIA, RSPO1, RTN1, RUNX1T1, S1PR1, SALL2, SC5D, SCG5, SCGB1A1, SDC3, SEC24C, SEMA4A, SEMA6A, SERPINF1, SFRP5, SFXN1, SFXN5, SH3BGR, SH3PXD2B, SHANK2, SHF, SHISA4, SHISA7, SHROOM3, SLC12A2, SLC12A7, SLC13A3, SLC15A2, SLC1A2, SLC1A3, SLC1A4, SLC22A4, SLC23A2, SLC24A3, SLC25A18, SLC25A33, SLC25A35, SLC2A1, SLC4A4, SLC67A1, SLC68A1, SLC6A11, SLC7A2, SLC8A2, SLCO1C1, SLCO3A1, SMCO4, SMIM1, SMOC1, SNCG, SOCS2, SORCS2, SPEG, SPHK1, SPON1, SQLE, SRGN, SRXN1, SSX2IP, ST3GAL4, STARD4, STMN3, SULF1, TAGLN, TCEAL3, TCEAL5, TCF7L1, TEKT5, TENT5C, TGFB2, THBS3, TIFA, TLCD1, TLCD4, TM4SF1, TM7SF2, TMEM100, TMEM121, TMEM229A, TMEM35A, TMEM40, TNXB, TPCN1, TPD52L1, TRAF4, TRIB2, TRIM29, TSPAN13, TTC38, TUBA1C, TUBB6, TYRP1, UCHL1, UNC80, UPP1, UPP2, UQCC5, USP2, VAMP5, VEGFA, VEGFB, VEPH1, VWC2, WFDC1, ZBTB18, ZDHHC2, ZMAT3

Column: elife-68457-fig5-data1.xlsx-SGC_subclusters-Cluster_4
Genes (456): A4GALT, ABCA9, ACVRL1, ADAM11, ADAM23, ADGB, ADRB2, AFAP1L1, AHNAK, AHNAK2, AHR, AKAP12, AKR1A1, ALDH1A1, ALDH2, ANAPC11, ANG, ANGPTL2, ANK3, ANKRD44, ANTXR2, ANXA1, ANXA5, AP2M1, ARF1, ARHGEF16, ARL11, ARPC1B, ART3, ASB2, ASPA, ATF3, ATP1A2, ATP8A2, ATP8B1, ATRAID, ATXN7L3B, B2M, B3GALT2, BBC3, BCAR3, BCL2, BCOR, BHLHE22, BHLHE40, BNIP3L, BRK1, BST2, BTG2, C2, C3, C4B, CADM1, CADM2, CADM4, CALHM5, CALR, CAMK2D, CAPG, CASP4, CAVIN1, CAVIN3, CCHCR1, CCN1, CD151, CD9, CDC37, CDC42EP3, CDH19, CDH2, CDKN2C, CEBPB, CHD5, CHL1, CHMP2A, CHRDL1, CLCA2, CLDN11, CLIC1, CLU, CNP, COL16A1, COL18A1, COL1A1, COL1A2, COL20A1, COL27A1, COL3A1, COL5A1, CPE, CPNE8, CSMD1, CSNK1A1, CSRNP1, CSRP1, CTSB, CTSZ, CWH43, CXCL1, CXXC5, CYBA, CYS1, DACT3, DAZAP2, DEPTOR, DHRS3, DNM3, DOCK11, DUSP26, DUSP6, DYNLRB1, DYNLT4, ECH1, EEF2, EFHD1, EGR1, EGR2, EHBP1, EIF3H, EMP1, ENDOD1, ENTPD2, EPHX2, ERGIC3, ESYT1, F3, FADS1, FAM47E, FAM78B, FAM89A, FBXL2, FCGR2B, FERMT2, FGL2, FKBP4, FKBP8, FLNC, FLRT3, FNDC1, FOS, FOSB, FOSL2, FOXD3, FST, FSTL1, FTH1, FXYD1, FXYD7, G0S2, GAB1, GABRA3, GALNT17, GAS2L3, GAS7, GBP2, GBP3, GBP5, GBP6, GBP7, GFAP, GFRA3, GGTA1, GIMAP5, GJC1, GNB2, GNB4, GPNMB, GSDMD, GSN, GSTM2, GSTM5, GULP1, H1-0, H3-3B, HACD4, HDAC7, HFE, HMGCS2, HRCT1, HSD17B10, HSP90B1, HSPA12B, HSPB1, HSPG2, IDH3G, IER5, IFIT1, IFIT3, IFITM3, IGFBP7, IGSF21, IL1RAP, IL34, IQGAP2, IRF1, IRF7, IRGM, ISLR, ITGA1, ITGA4, ITGA6, ITGB4, ITM2A, ITPR1, JPH4, JUN, JUNB, JUND, KCNA1, KCNA6, KCNJ12, KCNN2, KIAA1217, KLF2, KLF5, KLF6, KLK13, KLK8, L1CAM, LAYN, LBH, LEF1, LGALS1, LGALS3, LGI1, LGI4, LHFPL2, LIMS2, LOXL2, LPCAT2, LRRK2, LRRN2, LTBP1, LYSMD2, MAFF, MAG, MAL, MAP1LC3B, MAP3K8, MARCKS, MARCKSL1, MATN2, MBP, MCEE, MET, MGARP, MGLL, MID1IP1, MKI67, MMP17, MMP19, MMP2, MOCS2, MPP7, MPZ, MRGPRF, MXRA8, MYC, NDUFS4, NDUFV1, NEK6, NFASC, NFATC2, NFIL3, NFIX, NFKBIA, NGFR, NHERF2, NISCH, NKD2, NPR3, NR3C1, NR4A2, NRN1, NRP1, NRP2, NTNG1, NTRK3, NUDC, OCIAD1, OLFML1, OLFML2B, OPCML, OTOR, OTUD1, OXTR, PAK3, PARP14, PARP3, PCBP1, PCBP4, PCDH11X, PCDH9, PCMT1, PDGFA, PDGFD, PHLDA1, PIEZO2, PIGZ, PLAT, PLCE1, PLSCR4, PMP22, PNP, PNRC1, POLR1D, POLR2J, PPFIBP2, PPIP5K2, PPL, PPP2R2B, PREX2, PRKCQ, PRNP, PRRG4, PRSS23, PSENEN, PSMB8, PSMC1, PSMC3, PSME2, PTK2, PTOV1, QTMAN, RAB11B, RAB18, RAB2A, RAB32, RAB3B, RACK1, RARRES2, RASGEF1C, RASSF4, RELN, REM1, RER1, RETREG1, RGS3, RHOB, RHOC, RHOU, RNASE4, RND3, RNF13, RNF187, RSRP1, RSU1, RXRG, S100A10, S100A11, S100A6, S1PR3, SAT1, SBNO2, SBSPON, SCN1B, SCN7A, SDC4, SDF4, SEC11A, SELENBP1, SELENOM, SEMA3C, SEMA3E, SEMA6D, SERINC1, SERPIND1, SERPING1, SERTAD1, SF3B2, SFRP1, SGCD, SH2D4A, SHPK, SIN3B, SIPA1L2, SIRT2, SLC10A6, SLC22A23, SLC2A4, SLC31A2, SLC35F1, SLC43A1, SLC66A3, SMPD3, SMPDL3A, SNAPIN, SNCA, SNTA1, SNX17, SOCS1, SOCS3, SORBS2, SOSTDC1, SOX17, SPARC, SPINT2, SRRM2, SRSF3, SSB, SSR4, STARD13, STBD1, STK32A, STMN1, SYDE1, SYF2, SYNM, SYS1, TALDO1, TAX1BP3, TCN2, TGFB1I1, THBD, THRA, TIMP2, TIPE1, TLE3, TMCC3, TMED2, TMEM106A, TMEM123, TMEM140, TMEM160, TMEM176A, TMEM205, TMEM234, TMEM71, TNFSF9, TRIM5, TRMT112, TSC22D4, TSEN34, TSPAN15, TSPO, TUBB2A, TUBB2B, TXN2, TXNDC17, TXNIP, UBC, UBE2L6, UNC50, USE1, VAT1L, VAV1, VGLL3, VMP1, VWA1, WWP1, YBX3, ZBP1, ZEB2, ZFAND6, ZFP36, ZFP36L1

Column: elife-68457-fig5-data1.xlsx-SGC_subclusters-Astrocytes
Genes (421): A2M, AASS, ABCB9, ABCD2, ACOT11, ACSBG1, ACSF2, ACSL6, ACSS1, ADAMTS5, ADAMTS6, ADCYAP1R1, ADGRB3, ADHFE1, ADORA2B, ADRA2A, AGT, AIFM3, AK4, AK7, ALDH1L1, ALDOC, ALPK1, ALPK3, ALPL, ALS2CL, AMOT, AOX1, APPL2, AQP4, AQP9, ARHGEF26, ARHGEF33, ASPG, ASPNAT, ATP13A4, ATP1A2, ATP1B2, AXL, BAALC, BDKRB2, BDNF, BHLHE40, BMPR1B, BOC, BTBD17, C2CD4B, C4B, CAMK2G, CAPN11, CAPSL, CBS, CCDC121, CCDC3, CCDC80, CCN1, CCND2, CCNO, CD38, CD44, CECR2, CELSR1, CFAP100, CFAP44, CHRDL1, CHST1, CIDEB, CLDN10, CLU, CMYA5, CNN1, COL4A5, CRB2, CSPP1, CTH, CYBRD1, CYP1B1, CYP7B1, DAAM2, DAW1, DBX2, DCLK1, DDHD1, DDIT4L, DDO, DDR2, DEUP1, DGKB, DHTKD1, DIO2, DIPK1C, DLK1, DMD, DMP1, DNALI1, DRP2, DTNA, DYNLRB2, DZIP1L, ECHDC2, ECHDC3, EEPD1, EFNA4, EGFL6, EGFR, ELF5, ELOVL2, EMP2, ENKUR, ENTPD2, EPHB3, EPHX2, ERBB2, ETV4, EVC, EVC2, EXD1, EZR, F3, FABP7, FADS2, FAM181A, FAM20A, FGD4, FGD6, FGF1, FGF2, FGFBP3, FGFR1, FGFR2, FGFR3, FJX1, FMO1, FOLH1, FOS, FRAS1, FREM2, FRMPD1, FXYD1, FZD10, FZD2, GABBR2, GABRA4, GABRB1, GABRG1, GAREM2, GAS1, GASK1A, GCNT4, GDPD2, GFAP, GJA1, GJB6, GLB1L, GLDC, GLI1, GLI2, GLI3, GLIS3, GLUD1, GPAM, GPC4, GPC6, GPR156, GPR179, GPT, GREB1, GRHL1, GRIN2C, GRK3, GRM3, GRM5, GULP1, HAPLN1, HECTD2, HES5, HEY2, HGF, HHIPL1, HIF3A, HS3ST3B1, HSD11B1, HTRA1, HYAL1, ID3, ID4, IGDCC4, IGFBP2, IGSF1, IL17RD, IL33, IRS2, ITGA2, ITGA6, ITGA7, ITIH3, KCNC4, KCNE5, KCNN2, KCNN3, KCTD14, KLF15, KLF4, LCAT, LENG8, LGI4, LGR4, LGR6, LIPG, LIX1, LONRF3, LOXL1, LRATD1, LRIG1, LRRC23, LRRC38, LRRC9, LRRK2, LRTM2, LTBP1, LXN, MACF1, MAMDC2, MAPK4, MCC, MEGF10, MFAP3L, MFGE8, MGST1, MLC1, MMP14, MSX2, MTMR11, MUC1, MYH6, MYLK2, MYOM3, NAT1, NAT8, NCAN, NCKAP5, NDP, NDRG2, NEK8, NGEF, NHERF1, NHSL1, NMB, NOTCH2, NOTCH3, NPAS2, NPAS3, NPFF, NPHP3, NR2E1, NR4A2, NR4A3, NRARP, NTRK3, NTSR2, NWD1, NXPE4, OLFML1, OLFML2A, OTX1, P2RX6, P4HA2, P4HA3, PALLD, PAMR1, PAPSS2, PAQR6, PARD3B, PAX4, PAX6, PBXIP1, PCDHGC5, PCSK9, PDE9A, PDGFRB, PDK4, PDPN, PDYN, PER3, PHKG1, PIPOX, PLA2G3, PLA2G7, PLAGL1, PLCD4, PLCH1, PLD2, PLN, PLPP3, PLSCR1, PLXNB1, PM20D1, PNISR, POU3F2, POU3F4, PPARA, PPIL6, PPP1R3C, PPP1R3G, PRDM16, PROCA1, PRODH, PRRX2, PRSS35, PTAR1, PTCH1, PTN, PTPN13, PTPRZ1, PTX3, RANBP3L, RARRES1, RASA2, RASGRP1, RASL11A, RASL11B, RASSF10, RAVER2, RBPMS2, RDH5, RFX4, RGMA, RGS20, RGS7, RHCG, RNF215, RORB, RSPH1, S1PR1, SCARA3, SCG3, SCTR, SFRP1, SFRP5, SFXN5, SH3PXD2B, SIX5, SLC13A1, SLC13A3, SLC13A5, SLC14A1, SLC14A2, SLC15A2, SLC1A2, SLC1A3, SLC1A4, SLC25A18, SLC25A34, SLC27A1, SLC2A10, SLC2A4, SLC30A10, SLC39A12, SLC4A4, SLC6A1, SLC6A11, SLC7A10, SLC7A11, SLC7A2, SMYD1, SNCAIP, SNED1, SORCS2, SORL1, SOX1, SOX2, SOX9, SP5, SP6, SPACA6, SPARCL1, SPATA3, SPRY2, ST6GALNAC5, STK38L, STON2, SYCP2, SYNE1, SYPL2, TEKT5, TESMIN, TEX9, TGFB2, THBS1, THBS4, TIMP3, TLCD1, TMEM200C, TMEM229A, TMEM82, TMPRSS7, TNC, TNFAIP8, TNFRSF19, TOM1L1, TPBG, TRH, TRIL, TRIM9, TRPS1, TSKU, TST, TTLL8, TTPA, TULP3, UCP3, UPP1, VAV3, VCAM1, VEGFA, VEPH1, VIT, VNN1, WNT7A, WWC1, ZNRF3

Column: elife-68457-fig5-data1.xlsx-SGC_subclusters-nmSC_PNAS_80
Genes (75): ABCA6, ABI3BP, ANGPTL7, APOD, CCL11, CCL7, CD302, CD34, CD63, CD81, CEBPD, COL15A1, COL1A1, COL1A2, COL3A1, COL6A1, COPZ2, COX6C, CP, CPE, CPXM1, CRISPLD2, CTSB, CYB5A, DCN, EBF1, ECM1, EFEMP1, ENPP2, ENTPD2, GPC3, GSN, HSPA5, HSPG2, IL33, ISLR, ITM2A, KCNK2, KDELR2, KDELR3, LAMA2, LAPTM4A, LUM, MAGED2, MATN2, MMP2, MT-ATP6, MXRA8, MYOC, NUPR1, OLFML3, OSR2, PRELP, RAMP2, RARRES2, RASGRP2, RCN3, SDC2, SEC11C, SELENOK, SELENOM, SELENOS, SERPINH1, SMOC2, SPARC, SPP1, SPRY2, SRPX, SWI5, TCF4, THBS4, TMED2, TUBA1A, VIT, VWA1

Column: elife-68457-fig5-data1.xlsx-SGC_subclusters-mySC_99
Genes (95): AHNAK, ANK3, APOE, ARPC1A, ARPC1B, ART3, ASPA, ATF3, B2M, BHLHE40, BTG2, C4B, CADM1, CADM4, CCN1, CD9, CDH19, CEBPD, CKB, CMTM5, CNN3, CNP, CPE, CRYAB, CSRP1, DBI, DUSP1, DUSP6, DYNLRB1, EGR1, EIF1, EMP2, ENTPD2, F3, FABP5, FOS, FOSB, FTH1, FXYD1, FXYD3, GAS7, GATM, GPM6B, GPR37L1, H3-3B, HMGB1, IER2, JUN, JUNB, KCNA1, KCNA2, KLF6, LDHB, LGALS3, LGI4, MAL, MARCKSL1, MATN2, MBP, MPZ, NCAM1, NDRG1, NRN1, PHLDA1, PLEKHB1, PLP1, PMP22, PRNP, PTN, RARRES2, RGCC, SAT1, SBSPON, SCN7A, SDC4, SEMA3B, SLC43A3, SNCA, SOCS3, SOSTDC1, SOX10, SPARC, STMN1, TAX1BP3, TMEM176A, TSC22D4, TSPAN15, TUBA1A, UBB, UBC, VIM, VWA1, WWP1, ZEB2, ZFP36

Column: elife-68457-fig5-data1.xlsx-SGC_subclusters-4_common_elements_in_SGC1_and_Astrocytes
Genes (68): AHNAK, ANK3, APOE, ARPC1B, ART3, ASPA, ATF3, B2M, BHLHE40, BTG2, C4B, CADM1, CADM4, CCN1, CD9, CDH19, CNP, CPE, CSRP1, DDO, DUSP6, DYNLRB1, EFEMP1, EGR1, ENTPD2, EZR, F3, FOS, FOSB, FTH1, FXYD1, GAS7, H3-3B, JUN, JUNB, KCNA1, KLF6, LGALS3, LGI4, MAL, MARCKSL1, MATN2, MBP, MPZ, NRN1, PHLDA1, PMP22, PRNP, RARRES1, RARRES2, SAT1, SBSPON, SCN7A, SDC4, SNCA, SOCS3, SOSTDC1, SPARC, STMN1, TAX1BP3, TMEM176A, TSC22D4, TSPAN15, UBC, VWA1, WWP1, ZEB2, ZFP36

Column: elife-68457-fig5-data1.xlsx-SGC_subclusters-77_common_elements_in_SGC3_and_Astrocytes
Genes (72): ACSBG1, ACSL6, ADAMTS5, AGT, ALDH1L1, ALDOC, ALPL, AQP4, C2CD4B, CIDEB, CYBRD1, DCLK1, DDIT4L, ECHDC2, EEPD1, ELOVL2, ETV4, FABP7, FADS2, FGFBP3, FGFR1, FMO1, FOLH1, FRAS1, FREM2, GDPD2, GJA1, GPAM, GPC6, HES5, HEY2, HTRA1, ID4, ITGA7, KCNE5, LCAT, MACF1, MAMDC2, MAPK4, MLC1, MYOM3, NCAN, NRARP, P4HA3, PDGFRB, PDPN, PLA2G7, PLCD4, PTPRZ1, RDH5, RGMA, S1PR1, SFRP5, SFXN5, SH3PXD2B, SLC13A3, SLC15A2, SLC1A2, SLC1A3, SLC1A4, SLC25A18, SLC4A4, SLC6A11, SLC7A2, SORCS2, TEKT5, TGFB2, TLCD1, TMEM229A, UPP1, VEGFA, VEPH1

Column: elife-68457-fig5-data1.xlsx-SGC_subclusters-23_common_elements_in_SGC4_and_Astrocytes
Genes (23): ATP1A2, BHLHE40, C4B, CCN1, CHRDL1, CLU, ENTPD2, EPHX2, F3, FOS, FXYD1, GFAP, GULP1, ITGA6, KCNN2, LGI4, LRRK2, LTBP1, NR4A2, NTRK3, OLFML1, SFRP1, SLC2A4

Column: elife-68457-fig5-data1.xlsx-SGC_subclusters-Unnamed_18
Genes (18): COL1A1, COL1A2, COL3A1, CPE, CTSB, ENTPD2, GSN, HSPG2, ISLR, ITM2A, MATN2, MMP2, MXRA8, RARRES2, SPARC, SPP1, TMED2, VWA1

Column: elife-68457-fig5-data1.xlsx-SGC_subclusters-Unnamed_19
Genes (7): APOD, CD34, CPXM1, DCN, ENPP2, KCNK2, LUM

Column: elife-68457-fig6-data1.xlsx-SGC_subtypes_injury_markers-Cluster_1
Caption: in which clusters 1–4 represent the four clusters found in naive conditions (Figure 6B, **Figure 6—source data 1**)  Source files for scRNAseq analysis; SGC subtypes injury marker genes, DEG in SGC subclusters in all injuries (FDR ≤ 0.05, fold-change ≥2), cluster distribution.GFAP image analysis in DRG sections
Genes (581): AACS, AASS, ABAT, ABCG1, ACACB, ACAT2, ACKR3, ACLY, ACP5, ACSBG1, ACSL6, ACSS2, ACVR2A, ADAMTS15, ADAMTS17, ADAMTS18, ADAMTS5, ADCY2, ADCYAP1R1, ADHFE1, ADORA1, ADRA2C, AGBL2, AGER, AGT, AIF1L, ALDH1L1, ALDH9A1, ALDOC, ALPL, AMOT, ANGPTL1, ANK2, ANKRD50, ANKS1B, APOC1, APOE, AQP11, AQP2, AQP4, ARC, ARHGAP27, ARHGAP28, ARHGEF15, ARMCX6, ASPNAT, ASTN2, ATP10B, ATP6V1C2, B3GALT5, B3GNT4, BAMBI, BCAN, BMP7, BSG, C2CD4B, CACNG4, CALB1, CAMK2N1, CASKIN1, CASKIN2, CATSPERZ, CCDC106, CCDC60, CD55, CDA, CDC42EP2, CDH1, CDH11, CDH15, CDK6, CDO1, CELSR2, CEND1, CFAP70, CHCHD10, CHDH, CHST11, CHSY1, CIART, CIB1, CIB2, CIDEB, CITED1, CLEC2L, CLYBL, CNMD, CNTFR, COBL, COL14A1, COL19A1, COL25A1, COL4A4, COL4A5, COL8A1, COLGALT2, COX4I2, COX7A1, CPEB4, CPLX1, CPNE4, CPQ, CPXM1, CRABP1, CRIP1, CRISPLD1, CRYBA4, CRYBB1, CRYM, CSDC2, CSPG5, CST3, CTDSPL, CTF1, CTNND2, CTSK, CTXN1, CUBN, CXCR4, CXXC4, CYBRD1, CYP46A1, CYP51A1, DACH1, DBNDD2, DCAF12L1, DCLK1, DCTD, DDAH1, DDIT4L, DDR2, DEUP1, DHCR7, DIPK1A, DISP2, DNAH8, DPF3, DTX1, DYNLRB2, DYSF, E2F3, ECHDC1, ECHDC2, EEPD1, EFCAB12, EFNB3, EGFL6, EHD1, EHD3, EHF, EHHADH, ELAVL3, ELFN1, ELL2, ELOVL2, ELOVL5, ELOVL7, ENHO, ENO1, ENPP2, ENTPD1, EPAS1, EPHX1, EPS8, ETNPPL, ETV4, ETV5, EVA1A, EXT1, F11R, FABP7, FADS2, FAIM2, FAM107A, FAM124A, FAM149A, FAM156A, FAM171B, FARP1, FBLN5, FBXO2, FBXO44, FDFT1, FDPS, FGD2, FGF12, FGFR1, FGFRL1, FHDC1, FHIT, FHL1, FLRT1, FMO1, FMO4, FNDC4, FNTB, FOLH1, FRAS1, FREM2, FRZB, FUCA2, FUOM, GAB3, GALNT18, GAREM2, GCSH, GDPD2, GGACT, GJA1, GJB2, GLUL, GPAM, GPC6, GPER1, GPM6A, GPR162, GPR37, GPRC5C, GPX1, GRAMD1B, GRAMD2A, GRID1, GRIFIN, GSG1L, GSTA1, GSTA2, GSTT1, GUCY1A1, GUCY1B1, H4C9, HACD3, HAPLN1, HCN2, HECTD2, HES5, HEY2, HEYL, HMGCLL1, HMGCR, HMGCS1, HMGN3, HOXB8, HPDL, HPGD, HSD17B7, ID1, ID4, IDI1, IGDCC4, IGFBP3, IGFBP4, IGFBP5, IL18BP, IL25, ILDR2, INSL6, IP6K3, ITGA7, ITSN1, IYD, JAG1, JAM2, KALRN, KANK1, KAZALD1, KCNC3, KCNE5, KCNIP3, KCNJ16, KCNK2, KCNK3, KCNN4, KCTD1, KIF1C, KIT, KLHL13, LACC1, LCAT, LCTL, LFNG, LIFR, LIPG, LMO1, LPAR3, LRAT, LRATD2, LRP4, LRRC27, LRRC9, LRRN1, LSAMP, LSM6, LSS, LTBP2, LUM, LYRM4, MACF1, MAMDC2, MAP2, MAPK10, MAPK4, MAST4, MCC, MDGA2, ME1, MEGF10, MEGF11, MEST, MFSD2A, MGAT3, MIA, MIF, MISP, MLC1, MMAB, MMD2, MORN5, MPP2, MPV17L, MSC, MSMO1, MSRB2, MT3, MTCL1, MTFP1, MTSS2, MVD, MVK, MYO10, MYO16, MYOM3, NABP1, NCAN, NEBL, NECAB3, NECTIN1, NEFL, NEFM, NFE2L3, NKAIN4, NME5, NMNAT2, NOS3, NOTCH3, NPL, NQO1, NR1I4, NRARP, NRTN, NRXN1, NRXN2, NSDHL, NSUN7, NT5DC2, NTM, NTRK2, NUAK1, NUDT14, OSGIN2, P4HA3, PANK1, PANK3, PAPLN, PARD6B, PARD6G, PBX3, PCDH10, PCDHA10, PCP4, PCYT1B, PDE3B, PDGFRB, PDGFRL, PDPN, PEBP1, PEG10, PERM1, PEX11A, PFKFB3, PGF, PHLDA2, PHLDB2, PHLPP1, PITPNC1, PKDREJ, PLA2G5, PLA2G7, PLCD4, PLCH1, PLEKHG2, PLIN1, PMEPA1, PMM1, PMVK, PNPLA3, PON2, PPARGC1A, PPP2R2C, PRICKLE2, PROCA1, PROM2, PRRX2, PRXL2A, PSRC1, PTGDS, PTGES, PTGFRN, PTP4A3, PTPN3, PTPRG, PTPRT, PTPRZ1, PVALB, RAB15, RAB21, RAB33A, RAPSN, RASL11A, RASSF2, RAVER2, RBP1, RDH10, RDH5, RERG, RGMA, RGS7, RHCG, RHOD, RIDA, RIIAD1, RIN3, RIPK4, RLBP1, RND2, RNF32, ROBO2, ROM1, ROPN1L, RORC, RPIA, RSPH9, RSPO1, RTN1, RUNX1T1, S100A1, S100A2, S1PR1, SALL2, SC5D, SCD5, SCG5, SCGB1A1, SCN3B, SDC3, SDSL, SEMA4A, SEMA6A, SERPINB5, SFRP5, SFXN1, SFXN5, SH3BGR, SH3PXD2B, SHANK2, SHC2, SHISA4, SHISA7, SHROOM3, SLC12A2, SLC12A7, SLC13A3, SLC15A2, SLC18A2, SLC1A2, SLC1A3, SLC1A4, SLC24A3, SLC25A13, SLC25A18, SLC25A33, SLC25A34, SLC25A35, SLC2A6, SLC2A9, SLC4A4, SLC67A1, SLC68A1, SLC6A11, SLC7A2, SLC8A2, SLCO1C1, SLCO3A1, SLITRK2, SMCO4, SMIM1, SMIM3, SMOC1, SNCB, SNCG, SOCS2, SORL1, SPEG, SPON1, SPP1, SQLE, SRCIN1, SRGN, SRPX, ST3GAL4, STARD4, STK33, STK38L, SULF1, SULT4A1, SV2B, SYNPO, TAGLN, TAGLN3, TC2N, TCEAL3, TCEAL5, TCF7L1, TCHH, TEKT1, TEKT5, TENT5C, TESC, TGFA, TGFB2, THBS3, THRB, THRSP, TIAM2, TIFA, TLCD1, TLCD4, TLDC2, TM4SF1, TM7SF2, TMEFF1, TMEM100, TMEM121, TMEM139, TMEM229A, TMEM229B, TMEM40, TMEM44, TPCN1, TPD52L1, TPMT, TRIB2, TRIM29, TSPAN13, TTC38, TTLL7, TTYH1, TTYH3, TUBA1C, TWIST1, TYRP1, UHMK1, UNC119, UNC80, UPP1, UQCC5, USH1G, USP2, VAMP5, VEGFA, VEGFB, VEPH1, VPREB3, VSTM2A, VWC2, WDR11, WFDC1, WWC1, YJEFN3, ZBTB10, ZDHHC2, ZSWIM5
